Paper: PMC9699754
Source: Rummagene, which extracts columns of genes from supplementary tables. Genes are given as human symbols even where the study used another organism, and not in the table's order.

Column: aging-14-204371.pdf-3-METTL14
Genes (6): ALKBH5, FTO, METTL16, VIRMA, YTHDF1, YTHDF2

Column: aging-14-204371.pdf-8-Regulators
Genes (5): ALKBH5, FTO, METTL3, METTL4, YTHDF1
